Paper: PMC7718973
Gene lists read by software from the paper's tables and supplementary files (Rummagene). Names were converted to human gene symbols, whatever the organism studied; row order is not kept.

Column: jir-13-1029.nxml--MCC
Caption: based on the 3 most commonly used classification methods in cytoHubba, are displayed in **Table 5**  List of the Top 10 Hub Genes Selected by MCC, MNC, and Degree Methods in cytoHubbaC3AR1QSOX1GGHORM1HLA-EHLA-DRALCKCKAP4ARG1ELANE
Genes (10): ARG1, C3AR1, CEACAM8, CKAP4, CTSD, ELANE, GGH, ORM1, QSOX1, RETN

Column: jir-13-1029.nxml--MNC; jir-13-1029.nxml--Degree
Genes (10): ARG1, C3AR1, CKAP4, ELANE, GGH, HLA-DRA, HLA-E, LCK, ORM1, QSOX1
